Source: Rummagene, which extracts columns of genes from supplementary tables. Genes are given as human symbols even where the study used another organism, and not in the table's order.

Genes (13): CCND3 E2F1 CCNE2 ACTB CXCL8 CDCA3 IL6 CCNB2 CDK2 MMP9 CDK4 CDK6 MMP3
Column: main.nxml-Table_1-Gene_name

Paper: PMC12860607
